Gene lists read by software from the paper's tables and supplementary files (Rummagene). Names were converted to human gene symbols, whatever the organism studied; row order is not kept.

Genes (6): IFITM3, IRF7, IRF9, MX1, SMOC1, TLR3
Column: pathogens-13-00561.nxml-Table_1-Genes

Paper: PMC11280125
